Paper: PMC8664842
Source: Rummagene, which extracts columns of genes from supplementary tables. Genes are given as human symbols even where the study used another organism, and not in the table's order.

Column: 41467_2021_27502_MOESM4_ESM.xlsx-H3K27me3_GSK-J4-gene
Caption: Targets & Tagmentation (CUT&Tag) to assess the alterations of H3K27me3, the KDM6B substrate, and H3K4me**1**  Supplementary Data 1
Genes (1291): HBM, CORO1C, CHID1, NHLH2, SMAD7, PHGR1, VAT1, HOXC13, ABCA7, LMO1, SERTM1, WFIKKN1, RPL29, LPIN1, GPER1, TIFAB, DUSP4, PSTPIP1, TTC7B, HOXB6, TBX15, SLC8A2, SP100, NR3C1, EVX2, APLNR, NKX2-4, CCNO, PMEPA1, LMX1A, PNKD, IHH, REXO1, ERFE, MLLT1, TWIST2, ELK3, MGST2, F2R, ASIC4, BTBD19, ZNF608, HMX2, RNF220, SESN3, BAIAP2, MAFK, ST3GAL2, PRMT8, CACNA1E, GALNT17, KIAA1614, CENPX, KIF21A, SFRP1, TP73, TRMU, SH2D3C, SERPINH1, PTPRCAP, LRG1, BMPR1B, ACTRT2, LHX1, ABCC3, ST6GALNAC5, MKNK2, SLC24A4, NRP2, APOB, BFSP2, PLEKHG1, ABTB3, ACTA1, KLRG2, RNF224, HCN2, SMG6, NRN1, FASTK, PRKCE, CD300A, MAP6, PCSK2, CBR4, THRA, SLC2A1, FBRSL1, MAML3, IGF2BP2, ALX4, MYCBP2, CACNA1C, JHY, MCIDAS, CCDC9B, BMP2, ARAP3, EIPR1, NKX6-2, TCHH, TRMT61A, EEFSEC, DOK4, CORO7, CEP295NL, LINGO1, SLC35H1, FEZF1, ITGB2, GIMAP5, OSBPL5, MLXIP, ACTN1, SLC17A9, KIF21B, ALPG, VEGFA, JARID2, ARHGEF17, CRTC1, RPS15, CCDC24, IGF1R, C16orf78, NPBWR2, KANK3, MAMDC4, ESRP1, BARHL1, TFAP2C, GPR84, RASA4B, HBA2, CSNK2A3, NPTX1, C14orf180, SLC30A10, TLE3, TFDP1, ALKAL2, ZIC2, COL19A1, SMUG1, OTOP1, ZNF385A, CBX4, SLC38A1, GSX1, CCR7, GALNT6, PPL, BRD4, LBX1, PDE2A, FXYD6, RFX4, PPFIA4, BCAR1, ELFN1, GNAS, TSPAN9, HK1, GAPDH, DLX1, NOS1, FGFRL1, SLC48A1, DNAJB12, PLIN4, COMP, NCR2, CYB561D2, CD248, NEUROG2, GAD1, RSPH14, ATP8A2, ST8SIA6, TMEM141, RGS8, CHMP4B, PRKCB, PRR23E, LRRC32, SLC32A1, FST, NTF3, MED27, CLMP, KCTD15, SYT2, VAMP3, WNT5A, AZIN1, VPS26B, NR2E1, WNT7B, TP53I11, CARD10, CCDC97, FOSL1, MAGEF1, LRRN2, ABHD16B, TTC8, OTUB1, ALX3, TGFBR3L, SCARB1, MNX1, PTGER1, TAL2, ARHGEF7, BHLHE22, ADSS1, P2RX2, ROR2, FEZ1, MRPS18A, LRIG1, COL9A3, UST, TRIM72, SP6, RBFOX3, SPTBN5, SLC26A1, ERN1, OR2V1, CALM2, TNP1, RUNX2, SRL, EPS8L1, HEY2, PTF1A, TCFL5, ABHD5, C7orf57, MYRIP, CYP2W1, KLHL26, AHDC1, PAQR6, FAM120B, CRELD2, TRIB1, NXNL1, SRP9, BARX2, LGALS9, HCK, OVOL2, PLXND1, ITIH6, AMER2, EN2, PXDC1, HOXA7, FOXB1, ZEB1, OTULINL, NKX2-1, MICALL2, IGFBP5, EDN3, SH3GLB2, ACKR3, CDC25B, GJA3, PFDN1, DMRTA2, SPATC1L, ADGRA2, NOVA2, RAB35, PPARGC1B, WHRN, IRF1, GALNT9, EPHA4, ALDH1A2, ICOSLG, NECTIN1, PDIA5, ATOH1, ONECUT3, SSBP3, FOXD4, SIX1, NTN3, NHERF2, SOX14, HDAC5, NKX2-3, BMF, PAPLN, CFAP144, DEFB136, RNF44, KLHDC7B, LARP1, ATM, GNS, ZNF536, EN1, RIN2, GALNT18, LRRC74A, CNTN1, SIX6, NARS2, RHBDF2, FBXO31, HMGA2, TMEM204, S100A10, IGSF9B, PDE10A, ASIC3, EBF2, BCL11B, CYS1, RIN1, MCFD2, ETS1, MIDEAS, GSE1, IRF2BPL, CPZ, NOG, TBPL2, TAFA3, PLEKHO2, RYBP, PYCARD, GABRA5, NENF, SCGB1C2, XXYLT1, BARHL2, CAMSAP1, DOT1L, ACSL6, B3GALT5, PMFBP1, SLX4IP, SOX18, CALY, ETV5, PAX3, EVA1C, PAX6, RBM28, RUFY4, ICAM5, PAX7, FANK1, URI1, MYCN, NAV1, ETV1, KLHDC4, CYP26A1, CAPN2, NDST1, MYLK3, KCNH6, RIMBP2, MED15, UBL4B, NETO1, GFI1, RHPN1, HRK, CPE, ONECUT1, FOXF1, KCNK3, TNS3, PROX1, PPP4R4, ZFPM1, TSACC, HMX1, PTK7, MGMT, EPHB4, P2RY6, SH3RF3, ZC3H3, LMNA, TBX18, PFKFB3, SOX17, FLT4, ENC1, HOXA13, PGBD2, ROGDI, TMEM61, FRS3, ZNF423, LFNG, SP8, NOTCH1, KCND3, VPS18, DYSF, PDZRN4, TCIRG1, FAIM2, MEF2D, OLIG3, CACNA1H, ARC, SLC26A5, COL2A1, FOXC2, RASL11B, PRDM16, FLI1, CHCHD7, ALK, GABRD, GATAD2B, LATS2, MAL, DUSP2, OSR2, QSOX2, WNT1, TTI1, DBX2, SIDT1, ZIC5, PTMA, TTLL10, PLXNB2, BNC1, PRTN3, PTPA, EMP2, RGS12, ACOT11, SLC9A8, FRMD3, ECE1, VAV2, SSTR5, BRICD5, SECTM1, SYNDIG1, SHISA9, DLX2, MRPS28, STAC, ELOVL2, PDE9A, APCDD1L, ATP6AP2, LDHD, NKX1-1, FAM20A, SLC9A1, CEP164, PSAP, FOXA1, CCDC33, SLC6A11, SLC6A19, AXL, CCDC190, NKX3-2, POU4F3, TRAF7, SLC6A17, EXOC3L2, ECH1, HAPLN1, HS3ST3B1, POU3F3, CLSTN3, KCNA2, ADAM33, GRTP1, SOX1, NABP1, CCDC200, PRKG1, RTL5, HOXC12, NPAS2, MC1R, FOXF2, TMEM250, KLHL29, ACE, SLCO4A1, TBX1, AHSP, CDC42EP3, EML2, STXBP2, SACK1D, CXXC5, IRX2, EGR2, CDH22, CELF3, MGAT5B, FOXN3, SLC6A6, CHRNB4, MYO1B, VWA1, GNA11, UNCX, SALL1, SIPA1L2, NOTO, TIMP3, SRC, SLC25A37, WNT11, TBX4, LHX6, COL12A1, MARK1, TMEM174, C1orf105, TSSC4, RASA3, TAC4, KRT19, MUC20, PGR, PCDH1, FOXD1, MAPK13, MCF2, S100A2, FHOD1, TRIM29, TCF20, ALG2, ALPP, WNT3A, TMEM132E, TRIOBP, RPS19BP1, C19orf25, PDGFB, NOL4L, PCBP3, FOXE3, ADCYAP1R1, MMP15, CAPZA3, SMIM45, HTRA1, DSP, SMAD6, UNC13D, LMF1, TRAM2, HS3ST4, PDLIM7, CRLF1, C14orf132, ADGRF1, ALX1, NEFL, PHOSPHO1, PXN, OTX1, CYP2E1, STRIP1, BMS1, GINS2, CIRBP, NTRK1, RXRA, NTNG2, GRIFIN, DRD2, NEUROG3, RALGDS, SDK2, FAM178B, CCDC102A, CPNE8, SLC2A8, GPR151, SYDE2, VSTM2B, FZD10, ADGRB2, LPL, BTBD16, GPAM, SLC29A3, XRCC3, EPS15L1, RAB30, EMX2, MAPKBP1, TNFRSF14, PDCD1, PRCD, IL17RC, DPT, SDC1, FEZF2, ADORA2A, NSG2, RANBP3, CYP27B1, SARDH, PIK3C2B, ABCG1, NKX2-5, PEPD, BST2, TRIM8, EGR4, SLC34A3, STAT5A, SLC9A3, PLCH2, GHRH, GPRIN1, POU3F2, TACR3, NEUROG1, FAM163A, LRFN4, RFX2, NEO1, SLFN11, APC2, TEX29, TP53BP1, PAX2, ZFP36L2, PRIMA1, TMEM255B, PEAR1, IGF2, ASAP2, RNLS, RAPGEF3, COXFA4L2, SLC39A11, SPC24, EMILIN2, CORO2B, QDPR, WNT7A, RHOC, VIPR2, LYL1, INSYN2A, PLAU, CYP26B1, SLC30A3, NR5A1, HCN4, CFD, SNX10, EBF3, ASTN2, RBM38, TTC1, GJD3, ARID3B, HR, NFATC1, EPS8L3, MTFR2, FMOD, FAM216B, FOXE1, GBX2, NRG1, MCAM, NKX1-2, CACNG2, LRRFIP1, IL40, CACNA2D2, AJAP1, FCGR2A, AMPD2, EGFL7, RAX, CCDC85C, CHSY1, TOR4A, SKOR2, DLX4, TCF7, TMOD1, GJB2, TRIO, ALG10B, ZMIZ1, CACNA1A, PHOX2A, SMTNL2, INS-IGF2, BHLHA9, LTBP2, VSTM2L, HOXB3, CTXND1, MGAT1, CMKLR1, ANK1, TBC1D16, TRAF3IP2, BNIP5, PRRT4, BSX, MMP9, GBX1, ALLC, SHB, MLF2, SND1, HSPB1, SRCIN1, CFAP74, PWWP2B, PDCD5, PIK3R1, PAWR, FAM124A, SREBF1, SLC22A15, AGAP2, LRTM2, MMAB, KRABD3, GATB, BIRC2, DDIT4, CORO2A, NR2F2, GALR2, ZNF598, AQP1, CYP24A1, ISM1, XKR4, NKAIN4, GCGR, TTYH3, SATB2, EYA2, NDRG1, SIM2, IGFBP4, RREB1, ABR, RUNX1, DNASE1, ADORA1, PRRX1, PLK3, NTN1, SPSB4, HES2, RIPOR3, VSX2, HK3, SCHIP1, KCNK13, HBA1, BARX1, LRRTM2, PTH2, TRHDE, AGRP, SORCS2, FXYD2, NES, CD82, ACSL3, SHF, NRL, MYT1, SHH, C1QTNF8, OSR1, CAV1, CXorf65, GDF6, MALSU1, SP5, GPBAR1, HSPB8, ADAMTS4, CELSR1, FOXL2NB, CCDC182, AAR2, PLA2G6, PRDM12, WIF1, IL1RAP, NHLRC4, ARHGEF2, KLHDC8A, SPARC, FAM133A, ARAP1, TIMP2, PDX1, ZFYVE28, FGD2, LHX5, ADCY4, PPIF, SEMA5B, SLC35E1, SV2C, NSMCE3, BCL2, HEYL, RRP15, HOXA9, DLK1, ADAMTS8, HES4, STUM, SERP2, PRODH, CPEB2, IGSF3, AHNAK2, FAM107B, CDC42EP4, SRRM4, SAMD11, CMTR1, CA10, MMP25, FAM110B, TPPP3, PIEZO1, OTOS, FAM167A, RFPL2, KCNN2, MAFA, SPACA7, NCALD, GRIK4, CNIH2, SYMPK, FNDC1, HOXB8, MAD1L1, EFHC2, ASCL4, RSPO3, MFAP4, KCNIP3, MTSS2, RP1L1, PITX2, HOXA11, PRDM13, SHISA7, URB2, CALML6, SPP2, ODF1, CYRIA, NEU3, MYMK, GREM1, ZMYND8, RAB26, PKP1, CIROZ, TTLL12, CBARP, STC2, RABEP2, SKOR1, ZNF462, C15orf62, BMP4, INTS10, HOXB2, GPR20, FAM53A, TBX5, TRAPPC3, BHLHE41, SLC22A23, RHBG, INHA, SH3BP1, C1QTNF5, ARHGEF10L, CHD4, MN1, ZFP36, TCF24, DEGS2, CDON, PPP1R12B, ITPR1, ATP8A1, PRDM6, POU4F1, PDGFA, LDB3, GRB7, OTX2, KLF2, LYN, ARSI, EBF1, KLF13, FAM219A, DTYMK, NDRG4, KCNQ2, PRDM14, TMEM235, ZC3H14, FAR2, SLC6A3, PDGFRB, FOXD4L1, TIPE3, TNFRSF1A, SLC4A8, CLPB, BCDIN3D, IRX4, SAMD4A, YKT6, JAK3, TEAD4, CHST11, DLGAP4, PRKAG2, ASIC2, SLC9D1, LOXL4, DBH, KHK, LIF, MIDN, TMEM184A, CHRM1, SPECC1, LIMCH1, TNFRSF6B, SEMA3D, LHX3, BDH1, RAPGEF1, IFITM10, BUD13, PELI2, CEBPG, MSX1, PRLHR, HTRA3, CCDC167, UTF1, KRT80, COL5A1, CACNG1, GNB2, GJC2, GALNT2, RAMP1, UCKL1, ITM2C, TPSD1, ADGRG1, TOB1, ARVCF, SPRY1, UNC5A, RXFP4, SGCE, GNB1, TTC9, WNT10A, TNS1, ACAN, FREY1, ST3GAL4, KCNA1, STRA8, LRFN2, A4GALT, SOX9, NEUROD2, FOXL2, CD40, MTSS1, CDK5RAP3, NTSR1, RHOB, NFASC, BAIAP2L1, CRB2, ADRA2C, CHRNA4, VASN, NKX2-2, FAM13A, PLXNA4, SH3PXD2B, ADCK1, CNGA3, PLCB1, GMPPA, DSCAML1, TEX44, KRT7, NPAS1, FLRT1, RPAP1, TWIST1, SOX8, PLEKHA6, KCNH2, BMP6, KIF26A, PLXNA1, NDUFB9, HAPLN3, CEP170B, LMNTD2, IGF2BP1, TACC3, PRAC1, POU3F1, METTL26, GRID1, DNAL4, MELK, RTN4R, SOX21, ASGR2, GOLT1A, EPAS1, NPAS3, MCF2L, OVOL1, IER2, EGFR, NXPH4, RBM11, GLI2, NPHS2, PPP1R37, DTNBP1, EPN3, IER5, HOXB4, NCAM1, ROBO3, MXRA7, EVX1, NR5A2, TP53I3, CLK3, DNMT3A, SPRN, SIM1, INPP5A, TBC1D2, VSX1, ZFHX3, CADM1, EDEM3, RPH3A, NCOR2, HMX3, ZDHHC7, TMEM101, PLEKHA2, ST6GAL1, TPPP, ANKRD60, ISL2, ZNF469, HOXB9, PAX1, PHLDA3, SLC1A6, MYC, CYB5R2, GATAD2A, BHLHE23, MED12L, CRABP2, CNIH3, PAX9, SHISA2, PRR7, SH3TC2, CAPS, KCNC4, SOCS2, LHFPL3, CHRM2, CYFIP2, HPCAL1, ACSF3, OTP, LHX2, GAL3ST2, DUSP7, ATP6V0C, UBAC1, ASS1, LRP5, MCC, DGKQ, KDM4B, UTRN, AJM1, CCND2, DLL1, PTP4A3, CCNK, PITPNM3, OLIG2, DAB2IP, PTGFRN, MAT2B, PRMT2IP, ADGRB1, POU4F2, CLIP4, CDX2, LAMA5, EVPL, SIGLEC15, MAP7, TNNT2, ACOT7, HSPA9, MMP17, UNK, CHAT, HS3ST2, CHGA, PAX8, DCLK3, CABLES2, ADGRV1, POLR2C, RD3, THY1, KRT77, MNT, PRR35, NPW, DMBX1, GCNT4, DCP2, GJB6, VAX1, RASL10A, FOXA3, CARD9, RSPO2, KCNMB4, GRAMD4, PCDH12, HHAT, SP9, S100A6, KIF26B, SPTBN4, DCSTAMP, TJP1, RNASET2, CLMB, TAL1, FOSL2, CTSB, VENTX, ABCA1, CCDC183, ZNF775, FOXO6, ALOX15, ISYNA1, ANXA2, SIX5, WNK2, EMX1, TNFRSF19, EEIG1, SPEG, PCDHGC5, SHISAL1, PPP1R1A, BICD2, NFIX, TNFRSF25, FMN1, CFAP45, ZDHHC23, FOXB2, TEF, BCL9L, SSC5D, KCNIP4, FGF9, CSPG4, SCUBE1, DLGAP1, ETV3, CRTAC1, TEAD3, WTIP, CHST8, FLT1, EPHB3, SEMA4B, LRRC71, TRABD2B, SYNPO, PYGB, SLC39A14, DNLZ, CRYBA2, GLIS3, TMC6, EPHX1, MADCAM1, TCEA2, ASPSCR1, LMX1B, GNG13, MVK, ITGA5, NOS3, HNF1B, HOXA3, CYB561, USP42, CIC, KIF12, HOXB13, FYN, RARA, CABP7, GRIK5, CHMP6, ZBED4, NXN, EGR1, HAND1, HTRA4, EFNB1, USP2, IL11RA, IGDCC3, HTR1B, LHX4, HS1BP3, ULBP1, ABHD2, STPG4, BICDL2, SYT6, RPS6KA2, STRA6, NPR3, CD34, TCAF1, PLXNA2, SYT7, SLFN12L

Column: 41467_2021_27502_MOESM5_ESM.xlsx-H3K4me1_GSK-J4-gene
Caption: marks, we performed Cleavage Under Targets & Tagmentation (CUT&Tag) to assess the alterations of H3K**2**  Supplementary Data 2
Genes (1317): MAP3K12, CD58, TNP1, SREBF1, COMT, PCBP3, EPHX3, TMEM201, C15orf62, DNAJB6, CXXC5, FBXL16, BDKRB2, ATF3, MYO18A, NFIX, PPP1R12B, GPT, SLC29A1, RNF223, NTSR1, CELSR2, VPS37B, ANXA6, DLL4, MUC6, GNG2, EVPL, ARL4D, CSNK1D, AQP1, ADGRG1, C12orf42, TNFAIP2, DPYSL4, SLC39A10, AZIN1, RPL37A, ADAMTS16, ACTN4, SLC35E1, PYGB, SHMT2, GRIFIN, FARS2, PLA2G4F, KRT7, TSKU, C1QTNF8, CDHR2, COQ8A, MACROD1, PMM1, CBARP, MEX3B, RNF44, PACSIN2, RAC2, FEM1B, FIBCD1, TMCC2, LHX3, TMEM127, IGFN1, C11orf68, CHGA, ICE1, KRT15, EHMT1, ACSBG1, KRT81, RTRAF, DPY19L1, PDE4A, CHRNA4, JAG2, LDLRAP1, CNTN2, MYMK, CLCNKB, SYNGR2, OPRL1, ELFN1, TRIM29, SERPINE2, DBH, MAP3K20, RELN, RGS4, MRPL21, ELL, SFSWAP, CAPN2, NPAS1, CHRDL2, PEX14, NPBWR2, NABP1, RRAD, CHAC1, GLIS2, C14orf132, INSRR, MAGI3, PILRA, MVK, NHERF2, NR5A1, TJAP1, DPEP1, PDGFB, DDI1, LDB1, SGCE, NTN3, THRA, PTMA, CALML6, MTSS2, KCNK9, DOK7, EFNA4, ZNF862, RPL36, ACAP3, ZFP36, SH3KBP1, TNKS, TPRN, BMPER, CHST8, NMRAL1, AKAP1, PPFIA4, NDUFAF8, GAA, MRPS27, GAPVD1, MROH5, RHOB, ADARB1, DERL3, PPP1R37, DNAJB12, GATD3, SEMA6C, RASD2, DDIT3, STK11, ARG2, SP7, CCDC85C, CUL4A, GPS1, SPACDR, PRRT2, LMAN2, NR1D1, FASTK, CD40, ARHGEF10L, AHNAK2, ZNF217, SLC7A8, MSI1, ADCY5, TNS1, PSTPIP1, TSC22D3, NPEPL1, ATP6V0D1, ABCA7, UPP1, COL18A1, PHLDA2, NT5E, CDK18, TMEM163, HMX1, PLEKHO2, PPP2R5E, CFAP20, NHLH1, AKNA, TPPP, ATG9B, WFIKKN2, CHD9, LDHB, KDM2A, GCGR, SSTR5, SHB, NPPB, NFYB, CDC42EP3, SBF1, RAPGEF3, IGSF9B, PANK4, CHRNA9, EFEMP2, PFKL, TGM2, HIVEP1, MXRA7, MEF2D, SMIM45, OPN4, ZDHHC11, MLLT1, USP2, MBNL2, KCTD21, ADAD2, G6PC3, C14orf180, HOXC12, SLC38A10, GOLGA6D, DDX25, BEST1, MTNR1B, BMP1, ISLR2, TAC3, CYP11A1, ANAPC2, TMEM240, MEIS3, RUFY4, SLC45A4, PLXNA2, SHF, PUS1, PNMT, TUBB4B, ZNF536, CHPF, TSSC4, CYB561, INPP4A, FSTL4, IGFBP5, HTRA3, MYT1, CPNE2, ANO1, MMP15, COL5A1, NUAK2, GPR84, PANX1, CACNG2, MLN, TSPAN9, SRC, KLF13, PPM1F, DPYSL2, FLNC, SBNO2, PFDN1, SEMA3F, ZBP1, PHLDA1, NFAM1, VASN, TBKBP1, SULT4A1, MFAP2, ASAP2, TMEM9, EDEM3, PRMT8, PLEKHG3, CDH16, CCDC33, NFATC4, RIPOR1, REEP4, MYLK2, ATP6V0C, SDK2, KRT80, ZFP36L2, LCLAT1, MRPS10, ROR2, TMEFF2, CARHSP1, CYP2W1, SLC28A1, MCF2L, MEF2B, IER2, CENPO, DNASE1, ENTPD2, SH3PXD2B, INHA, LRFN4, GLI4, ACTN1, LAPTM5, SLC48A1, MAP3K15, STK10, STPG4, RCOR2, HIP1R, CD7, GGT1, ARL6IP4, TNNT2, SLC35H1, CPZ, CLMB, CARD10, RET, SUSD2, INPP5A, GSE1, SLCO2B1, TNFRSF10D, MOB2, MFHAS1, EGFL7, AHDC1, OLFML3, CTSH, PRSS56, AMPD2, NENF, TSHZ2, ARHGDIA, SH3GL1, ZNF608, TENT5A, BCAR1, MYOG, MED26, TMEM204, SNX33, PLEKHN1, NOTUM, SAXO4, LMO1, NHSL3, FMNL3, ETV2, UQCR10, SERGEF, DUS3L, STAC2, MYLK, URI1, SPEG, CEBPG, SIPA1L2, ATXN7L1, NARS2, SMIM5, GPR146, SYNPO, SLA, AGK, IGLL1, TRIO, KLHDC7B, CNIH3, BCR, LINGO1, FERMT3, C22orf15, AMFR, GOLGA7, CACNA1I, MSANTD1, TMEM88, TMEM120B, VSIG8, MAFK, SPATA2, CHST3, SPTBN5, PPP2R1B, S100A3, MFAP4, ADAMTS2, POFUT2, LRTM2, KCNQ2, PLCD3, TNIP2, POFUT3, TMEM86B, INSM1, ANKRD2, FOXP1, MDGA1, EIPR1, SMARCA2, RHOBTB3, TPPP3, ANKRD27, MAP2, ARHGAP35, FAR2, ZNF704, SIAH1, SYNJ2, MGAT4B, PNMA1, ARK2C, ESRRB, CHAT, DDC, BRD4, SLC23A1, AGFG2, INHBE, SLC43A1, EXOC3L4, CST7, TMEM210, RNF208, B3GAT2, TMIE, SACK1A, RTN4R, GRAMD4, GINS2, KCTD5, LIMS1, GREP1, TMEM63B, SMIM18, SLC5A10, JPH3, LCAT, DAP, ZC3H3, PJA1, TULP4, ZACN, OPTC, DGCR6, GNAZ, ZMYND8, SIAH3, CCDC9B, PDCD1, ISYNA1, EPAS1, BBX, HCN4, MPND, WNT11, NTHL1, R3HCC1, CCT6B, ADCYAP1R1, PLXND1, ASS1, REXO1, UBE2I, CLSTN3, EPHB3, TNNI2, NSG1, ACSL1, MAB21L4, GPT2, BIN3, PRR19, TGM1, ZNF618, CA10, CDC42EP4, RXRA, AAR2, DOK4, MXD4, TDRP, FLRT1, GAPDH, LMTK1, RRP7A, BRF1, PDGFRB, LYRM4, PIM3, CRABP2, TNK2, LARP6, CSDC2, ICOSLG, MIDN, PIP5K1C, SSTR1, CHMP4B, NECTIN4, CHCHD10, FAM53A, KLF16, C1QL4, SIL1, CCDC12, STAB1, COMP, IL17B, TACC3, GLI2, ASPSCR1, CMIP, KAZALD1, TMEM101, BARHL1, TRAF5, GSN, LMF1, CTRL, CHDH, SOX15, TTLL12, TOR3A, NSG2, TBX4, C22orf23, MGST2, NAV2, ASIC1, PAQR4, TSPAN17, AJUBA, HEXIM2, DMRTB1, DAB2IP, NECTIN1, ZBTB7B, RYBP, ANKRD33B, TRAF1, ASIC3, FBRSL1, LECT2, ANKRD60, PTPRF, GNG8, MYADM, CFAP410, TP53I11, TSPAN15, MOV10L1, AQP6, HINT3, TPSG1, SNX9, PI4KB, PPIF, CORO2B, LTBP2, HHAT, ZMIZ1, HSPA4, ZDHHC8, PLCH2, C1QL1, TP53AIP1, NINJ1, PARP12, CYP26B1, KCNIP1, MFNG, AHNAK, ALX3, TBC1D16, NR4A1, YKT6, MT1G, UTS2R, ACSF3, CDAN1, SHC3, NCOA7, RARA, GPR61, LONRF2, TOX2, CLSTN2, KIF26B, PDP2, HK1, PCMTD2, C10orf105, SLC7A5, NRXN2, LMNA, TNFRSF10B, ATP1A2, RGMA, QTRT1, JARID2, GAP43, PIGQ, ADGRB1, HDAC7, DYNC2I2, SHISA4, OTULINL, MAMDC4, VAV2, SPSB4, UNK, TNFRSF6B, MATCAP2, ZNF697, NTRK1, AQP9, RECQL4, ANKRD22, TBC1D24, PRPF40B, PCARE, MEF2A, UNC13D, RHPN1, GHSR, CDH17, ADRA2C, CAMKV, MRPS23, MARK2, MMP17, CDHR3, GAST, PDIA5, ALK, DNLZ, PRODH, SHC1, ENTPD8, VANGL1, CENPX, SH2B3, TSPAN19, FZD7, SYPL1, HAND2, RMI2, ZFYVE28, CLMP, CETP, REEP2, STX7, BCOR, SHISA3, P2RY6, TUBA4B, VWA5B2, BACE1, TMEM141, MICAL3, KLHL29, LRP5, ULK1, WNK2, PTP4A3, AGAP3, KCNJ1, SYBU, ACTBL2, SCUBE1, CADM1, DPM2, BAG5, SLC16A3, PAX2, AGPAT2, CRHR2, RASA4B, PRKD2, POLD4, OAF, NAT10, CBS, EIF2B5, SHISAL1, LYSMD4, ETV6, ARHGEF10, GATB, ASPNAT, DHRS12, PIK3C2B, SORL1, SYTL3, GRID1, ABCG1, DDX60L, TNS3, CABLES2, BRSK2, SLC35F6, ASIC4, PGAM2, ABHD2, KCNB1, LCP2, ADI1, FNDC7, SH3TC2, RTN4, ZMAT4, VAV3, PDLIM7, DENND2A, PAPOLB, B3GALT6, ZNF609, ABHD16B, CCDC188, NDRG4, TNS2, TRMT61A, CORO7-PAM16, TEX44, MYBPH, RBM38, ATG101, ARID3B, COL22A1, PLEKHG6, GRIK4, MPP2, EMX1, PDLIM4, NMUR1, QRFP, MCFD2, DBP, ST3GAL4, SAMD14, CEBPE, NAPA, RELT, TEX26, ATXN1, KLF4, NTAN1, FXYD2, SPAG4, GRK2, LDB3, SERPINH1, TAGAP, FHIP2B, PLXNA1, GCFC2, CUEDC1, CNOT12, KCNG1, IGSF23, RPUSD1, GIGYF1, RALGDS, GNB1, CTBP2, FLYWCH2, KRABD3, PPL, LRRTM2, ENGASE, MICALL2, BAIAP2, FRAS1, EFCAB6, RPL29, MIDEAS, GALNT9, GNA13, HSPA9, EPS8L3, GPC1, GRAMD2A, CARS1, SEC16A, CACNA1H, TMEM132E, ADAP1, WNT3A, CDON, TRAF3IP2, STAR, RASA3, RNF145, KCNK3, EGLN3, FMNL1, PCK2, CYB5R3, ZNF276, TPBGL, CD276, LFNG, CCDC200, STRA6, FXYD6, PEMT, EEIG1, APBA2, SLC6A2, FNDC3B, GNB1L, CCNK, ACTA1, TMEM222, MASP2, SLC9A8, PSMB7, CHRNB4, NUDT18, RNF224, IRF1, KCTD10, ABCA1, CBR4, PM20D1, C1orf159, ABCC3, MAFG, BMS1, CALM2, RAI1, RCOR1, DHRS2, KMT5C, DIDO1, RFX1, CRYGS, PRMT7, IGSF9, NRARP, RTEL1, SEMA3E, BTBD9, CLIP4, ABL1, MYLK3, CERK, GOSR2, FAM76B, DLX4, SEC22A, SPC24, TTLL11, CD34, ZNF598, PPCDC, PLEKHA7, PHACTR3, AGRN, ABLIM2, PAQR6, DBN1, TSPAN1, RBBP8NL, TMEM259, SH3GLB2, CADPS, AIMP2, ZFPM1, MAB21L3, DNMT3A, GNB2, NALF2, AMZ1, CHST1, GNG12, STK32C, TEKTIP1, MAD1L1, TAS1R3, FXYD4, TAMALIN, CES3, IRF2BPL, CALN1, ETS1, SLC19A1, CA12, REM2, MED27, GRM4, FOXS1, RNF126, ZNF532, MORN1, SOCS1, STK24, ZMIZ2, KCNN3, IQSEC1, FOXO6, HAND1, LDHD, STC2, LYL1, P2RX6, GLP1R, HOOK2, RNF187, IGDCC3, CACNA2D2, RAPGEF1, RHO, PLXNB2, STOX2, RGS3, NKPD1, PYGL, ADAMTS4, SESN3, CYRIA, PRF1, CIC, LEMD2, APLNR, NRG2, VEGFA, PIEZO1, FGD2, EGR1, COXFA4L2, AK1, LARGE2, DGKZ, LIME1, HS6ST1, KLHL35, USP8, SULF2, P2RX2, FETUB, SLC6A17, CDH18, DUSP7, FGFR3, CBX4, RSPH1, YTHDC2, CHD4, GALNT10, TSNARE1, CEP170B, TLE3, CDX1, ACAD9, GADD45B, CD2, PML, SPHK1, NOL3, PLXNC1, NIPAL4, TSPAN3, TCEAL1, GALNT17, NTNG2, RPL22L1, ADAM8, FAM216B, COL7A1, GPER1, NES, KCNH2, ZC3H18, ATAD2B, ARAP1, PDE2A, GJC2, ZBTB38, MBD6, MPG, C16orf95, FZR1, TP73, PARVB, COX4I2, TMEM179, IGFBP2, NREP, TMEM235, HGFAC, GALNT2, KCNT1, HSD11B2, NDRG1, TIMP3, TCEA2, AQP12A, NEURL1, HTR3A, HPCAL1, SEMA4B, RIOK2, SMG6, KHK, SRCIN1, TUBA1C, CDCA4, LGR6, NXPH4, ADGRA1, TGFBI, TMC5, SLC25A19, ALDOA, TCF20, ADORA2A, TMEM72, KDM4B, LPP, ACTL8, CAMK2A, BUD13, NACC2, BCAT2, H1-8, NMNAT2, MYCN, COL13A1, LIMK2, SPDL1, NFASC, BAHD1, GPBAR1, RRBP1, SYN3, NDUFS6, BRI3, STOML1, BAZ2A, DMPK, PCDH1, PDLIM2, ADAMTS17, NCOR2, MTR, FGF1, LINGO4, SMAD2, MRPS18A, SEC14L1, BIN1, GPR20, SDC3, FAM167A, SH3BP2, SLC25A25, UNC5A, PLXNA4, MKNK2, CLK3, RPS15, DMTN, MROH6, SQSTM1, CDYL, SEMA5B, AJM1, MYRF, SLC38A12, CNIH2, EDN3, SEZ6, KCNH1, ZEB1, SH3TC1, ZDHHC19, SACK1E, MAPRE3, RHOF, UCN2, APBB1, TRABD2B, CPLX2, ZNF385A, PABPN1L, PDK2, SARDH, LHX1, SMAD6, SPOCK2, SKI, ARHGEF2, ANGPTL2, ARHGEF7, DPH7, SDC4, LRRN2, MRPL33, SYNDIG1, CCDC190, UBAC1, NEU3, ZBTB17, SECTM1, CPLX3, FCSK, IGFBP4, CSF3R, CRABP1, BCHE, KIF1A, GMDS, COPS8, AMBP, RPL38, TFCP2L1, SEMA4F, PKP1, SS18L1, OSBP2, UBL4B, OTUB1, RAPSN, SCN3B, LZTS2, SMPD3, DYSF, PLEKHA6, RRP8, TCF3, GBX2, EEFSEC, PKDCC, TRMU, AP2M1, FGFRL1, ANKH, CHCHD6, TNFRSF12A, PPM1L, DTNBP1, KCTD17, NT5DC2, ADAMTSL2, ERN1, VWA1, DOT1L, PRSS53, RPL19, CLXN, AUTS2, ARHGEF16, C19orf25, IRF2BP2, ZNF787, HS1BP3, LAG3, ELF3, STOML3, ATF5, PRKCE, MACROH2A1, DLG5, RXFP4, RALGPS1, GRIK3, CAPS, CYP27C1, MYEOV, OTOS, PRKAG2, SMTNL2, UBE2QL1, PLEKHH3, SLC12A7, NAV1, WNT10A, GPR45, THY1, SLC7A14, PFKFB4, ARC, STEAP3, IGLON5, PWWP2B, CAMSAP1, ECEL1, ZNF423, EPN3, TRIB3, ZNF750, CISD3, AURKAIP1, TBATA, FOXD1, LTBP3, PMFBP1, PTPRH, STK17A, SCO2, BRICD5, SYT7, KCNE4, FGF18, SKOR1, IRX3, BTBD19, WNT7B, EEF1A2, METTL26, PRR7, MAGEF1, JAM3, P4HA2, KCNC4, GAL3ST1, COLEC11, SMYD2, ABLIM3, SORCS2, RHOBTB2, EPN1, SLC9A1, SLC29A3, RABEP2, NAB2, DENND3, ZNF395, FOS, NOL4L, AJAP1, ANXA9, ARAP3, FSCN2, MMP23B, SHD, IFT80, CRYBA2, CENPM, QSOX2, HS3ST6, AGPAT3, CASZ1, MAD2L1BP, PTK7, EMILIN3, IFITM10, GRIN2C, CLMN, PRDM11, PRR35, LMX1B, TULP1, PGAP1, SSBP4, NRCAM, SSH3, EIF4G1, KCNA10, USP10, ARPP21, ST8SIA2, RAC3, DUSP8, SKIC8, NUDT14, PRRC2B, STAT6, WFIKKN1, TRIM8, B3GAT1, IP6K3, TFEB, ACBD6, MRPL35, ATL1, ERFE, KIF26A, LIN7B, BRD3, BMF, RHBDF2, KRT8, LSP1, FOXO3, ELFN2, CFAP144, FBLN2, PEAR1, SLC2A8, ZC3H14, PSD2, TRIOBP, ROPN1L, CCDC167, LRRC4, CKB, DAZAP1, AKAP6, RSPH14, CD248, NUDT16L1, RMDN3, ANAPC7, MNT, DCAF5, GRK5, HSDL1, MGLL, MRPL28, LCN15, SLX9
